Source: Rummagene, which extracts columns of genes from supplementary tables. Genes are given as human symbols even where the study used another organism, and not in the table's order.

Genes (2295): AACS, ABCA1, ABCA5, ABCA6, ABCA7, ABCB4, ABCC6, ABCC8, ABHD12, ABHD16B, ABI3BP, ABL2, ABLIM3, ABRACL, ACAD9, ACADM, ACAP2, ACBD6, ACCS, ACKR2, ACO1, ACOT1, ACOT11, ACOT13, ACOT2, ACOT6, ACP3, ACP6, ACSF3, ACSL6, ACSM5, ACSS2, ACTR1A, ACTR1B, ACTR3C, ACTR8, ACTRT3, ACY3, ADA2, ADAD2, ADAM15, ADAM19, ADAMTS12, ADAMTS14, ADAMTS18, ADAMTS2, ADAMTS8, ADARB2, ADAT1, ADAT2, ADCK1, ADCY5, ADD2, ADGRF3, ADHFE1, ADI1, ADORA2B, ADRB1, AEBP1, AFG2B, AGA, AGAP2, AGAP4, AGAP6, AGAP9, AGL, AGMO, AGPAT2, AGT, AHI1, AIFM2, AK5, AK7, AK8, AK9, AKAP3, AKR1C1, AKR1C2, AKR1C3, ALB, ALDH16A1, ALDH2, ALDH7A1, ALDH8A1, ALDH9A1, ALDOB, ALG10, ALG1L2, ALG6, ALG8, ALKBH3, ALKBH5, AMACR, AMDHD1, AMH, AMIGO1, AMPD3, AMT, AMZ1, ANAPC4, ANK2, ANKDD1A, ANKFY1, ANKRD10, ANKRD27, ANKRD30B, ANKRD30BL, ANKRD36B, ANKRD65, ANO7, ANO9, ANXA2, ANXA5, ANXA6, AOX1, AP1M1, AP2B1, AP3M2, AP3S2, AP4B1, AP4S1, APBA2, APC2, APIP, APMAP, APOA1, APOBEC3G, APOC2, APOM, APRT, AQP5, AQP7, ARFGAP3, ARFRP1, ARHGAP10, ARHGAP33, ARHGEF19, ARHGEF37, ARHGEF5, ARHGEF7, ARID2, ARID4A, ARK2C, ARL16, ARL17A, ARL17B, ARL2, ARL6IP5, ARMC1, ARMC10, ARMC2, ARMH1, ARMH3, ARNT, ARNT2, ARSA, ARSB, ARSI, ART5, ASAH2, ASB18, ASB4, ASB5, ASL, ASNSD1, ASPDH, ATAD3B, ATAD3C, ATCAY, ATF6B, ATG10, ATG14, ATIC, ATM, ATP10B, ATP1A4, ATP23, ATP2C1, ATP5MC2, ATP5MG, ATP5PO, ATP6V0E2, ATP6V1E1, ATP6V1E2, ATP6V1F, ATP6V1G2, ATP9A, ATPAF2, ATRIP, AZGP1, B3GALT6, B3GAT3, B4GALNT4, BACE2, BAG6, BAIAP3, BARD1, BATF2, BATF3, BBOF1, BBS9, BBX, BCAN, BCAS4, BCAT2, BCL10, BCO2, BCR, BEND6, BHLHA15, BHMT, BIN3, BKGD, BLOC1S1, BLOC1S2, BLTP3A, BMERB1, BNIP1, BOD1L1, BOLA2, BORCS7, BPHL, BRIX1, BRMS1, BTBD1, BTBD9, BTF3, BTG1, BTN2A2, BTN3A2, BUD23, C10orf67, C12orf60, C14orf132, C15orf40, C17orf67, C17orf75, C19orf18, C19orf33, C19orf44, C1GALT1, C1QTNF5, C1QTNF6, C1orf141, C1orf159, C1orf174, C1orf50, C20orf203, C20orf96, C22orf31, C3orf38, C4A, C4orf33, C7orf25, C9orf50, C9orf72, CA5A, CABCOCO1, CABP1, CACNA1G, CACNA2D4, CACNB2, CACNB3, CACNG3, CALB2, CALHM6, CAMKK1, CAMLG, CAMSAP1, CANX, CAPN8, CAPN9, CARD6, CARS2, CASD1, CASP6, CASP7, CAST, CAT, CAV1, CBLN3, CBR1, CCBE1, CCDC107, CCDC110, CCDC124, CCDC149, CCDC154, CCDC163, CCDC167, CCDC169, CCDC170, CCDC171, CCDC174, CCDC181, CCDC190, CCDC191, CCDC25, CCDC32, CCDC40, CCDC57, CCDC66, CCDC69, CCDC74A, CCDC77, CCDC78, CCDC8, CCDC82, CCDC85A, CCDC86, CCDC93, CCHCR1, CCL28, CCNB1IP1, CCNDBP1, CCNG1, CCNO, CCR10, CCT3, CCT6B, CCT8, CCZ1, CCZ1B, CD151, CD300LF, CD38, CD46, CD81, CDA, CDC42BPG, CDC42EP4, CDCA3, CDH1, CDH23, CDHR1, CDHR3, CDK2AP2, CDK3, CDK5RAP3, CDON, CDRT4, CDS2, CEACAM19, CEBPZ, CEL, CELF2, CEND1, CENPM, CENPN, CENPP, CENPQ, CENPU, CENPV, CEP104, CEP164, CEP170B, CEP19, CEP192, CEP250, CEP44, CEP63, CEP89, CERS4, CERS5, CES1, CFAP100, CFAP157, CFAP263, CFAP276, CFAP70, CGB2, CGGBP1, CHAF1A, CHCHD2, CHCHD4, CHKB, CHLSN, CHMP2A, CHMP3, CHPT1, CHRDL2, CHRFAM7A, CHRM5, CHRNA3, CHRNA4, CHRNA5, CHRNE, CHST8, CHURC1, CIAO1, CIAO3, CIB2, CIDEA, CIDEC, CILP2, CISD3, CKAP2, CKB, CKLF, CLBA1, CLCNKA, CLDN4, CLEC12A, CLEC16A, CLEC18A, CLHC1, CLIC6, CLIP3, CLN8, CLPP, CLPSL2, CLSTN1, CLTCL1, CLXN, CMKLR2, CNDP2, CNGA1, CNKSR1, CNMD, CNNM2, CNOT2, CNOT6L, CNOT8, CNTNAP4, COA5, COA8, COG4, COL11A2, COL16A1, COL19A1, COL24A1, COL28A1, COL4A1, COL4A2, COL6A1, COLEC11, COLGALT2, COMMD2, COP1, COPA, COQ9, CORO7, COX11, COX7A2, COXFA4, CPLANE2, CPNE1, CPNE3, CPNE8, CPS1, CPSF1, CPSF3, CPT1B, CPT1C, CRABP1, CRB1, CRIPT, CRIPTO, CRLF1, CRNKL1, CRNN, CROCC, CRTAP, CRYGN, CRYM, CRYZ, CSDC2, CSGALNACT1, CSGALNACT2, CSMD1, CSNK2A1, CSRP2, CSTF1, CTBP1, CTNNB1, CTSB, CTSS, CTSV, CTU2, CUBN, CWF19L1, CYB561, CYBA, CYBC1, CYBRD1, CYP26B1, CYP2D6, CYP2E1, CYP4F3, CYP4V2, CYS1, CYSTM1, CZIB, D2HGDH, DAAM1, DAAM2, DARS2, DAW1, DBF4B, DCHS1, DCPH1, DCST2, DDHD2, DDIT4, DDIT4L, DDX11, DDX25, DDX31, DDX5, DDX50, DDX55, DDX59, DECR2, DENND10, DENND2C, DENND6A, DERL1, DEXI, DFFB, DGAT1, DGCR2, DGCR6, DGCR6L, DGKZ, DHFR, DHODH, DHRS1, DHRS11, DHRS4L2, DHX32, DHX34, DIAPH1, DIP2A, DIS3L, DISP2, DLD, DLST, DNA2, DNAH7, DNAI7, DNAJA4, DNAJB1, DNAJB13, DNAJB14, DNAJC15, DNALI1, DNLZ, DNPH1, DOHH, DOK5, DOP1B, DPP9, DRAM1, DRAM2, DRC4, DRC7, DRC8, DRD4, DRG2, DRICH1, DSC2, DSCC1, DSTYK, DTD1, DTD2, DTNBP1, DUOX1, DUS3L, DUSP19, DUSP3, DYDC2, DYNC2I2, DYNLT2, DYNLT5, DYRK4, DZIP1, DZIP1L, E2F1, EARS2, EBAG9, EBPL, ECE2, ECH1, ECHDC3, ECI2, EEF1AKMT2, EEF1AKMT3, EFCAB11, EFCAB13, EFCAB7, EFHB, EFHC1, EGFR, EHMT2, EID2, EIF2A, EIF2AK1, EIF2B2, EIF3C, EIF3F, EIF4E2, EIF4E3, EIF4G1, EIF5A, ELAC1, ELAC2, ELK3, ELP3, ELP5, EMC1, EME2, EML3, EMX2, ENAH, ENGASE, ENOSF1, ENTPD4, EOGT, EPB41L5, EPCAM, EPDR1, EPG5, EPHA8, EPHB2, EPHX2, EPRS1, EPS8, ERAP1, ERAP2, ERCC3, ERCC6, ERMAP, ERMP1, ERO1B, ERV3-1, ESPL1, ESPNL, ESRRB, ETFDH, ETFRF1, EVA1B, EVI5, EXOC3, EXOG, EXOSC6, EXTL1, EYA3, EYA4, F11, F2RL1, F7, FAAP20, FABP1, FADS1, FAH, FAHD1, FAHD2B, FAM131C, FAM13C, FAM149A, FAM149B1, FAM151A, FAM153A, FAM167A, FAM177A1, FAM178B, FAM221A, FAM228A, FAM228B, FAM241A, FAM3C, FAM47E, FAM47E-STBD1, FAM53A, FAM86B2, FAM89A, FANCF, FAS, FASTKD1, FBF1, FBN1, FBXL17, FBXO21, FBXO32, FBXO36, FBXW11, FCHO1, FEM1B, FFAR1, FHOD3, FIBP, FIGNL1, FIRRM, FKBP11, FLACC1, FLCN, FLI1, FLT4, FLVCR1, FLYWCH1, FMO2, FN1, FN3KRP, FNIP2, FOLR3, FOXD4L1, FOXD4L6, FOXN2, FOXRED1, FPGT, FPR1, FREM1, FREM2, FRMD3, FRZB, FTCD, FTCDNL1, FTH1, FTSJ3, FURIN, FUT2, FXN, FXYD4, FYCO1, FZD8, G3BP1, G6PC3, GABRR2, GAK, GAL3ST2, GALNT6, GALNT8, GALR1, GANC, GAR1, GARIN5A, GAS2L1, GATC, GBF1, GBP3, GCDH, GCSH, GDF10, GDF5, GDF9, GDPD3, GEMIN7, GET1, GFPT2, GFRA1, GGCT, GGT1, GIN1, GJC3, GLIPR1L2, GLRA3, GLT8D2, GLTP, GMPPB, GNAI1, GNAQ, GNB3, GNG10, GNG12, GNG2, GNLY, GNMT, GOLGA6L4, GOLGA8N, GORAB, GOSR1, GOT1, GP2, GPAM, GPC2, GPC6, GPLD1, GPNMB, GPR108, GPR135, GPR151, GPR155, GPR180, GPR6, GPR61, GPX1, GRAMD2B, GRAP2, GREB1, GREM1, GREM2, GRIN2A, GRIP1, GRM5, GRWD1, GSAP, GSDMB, GSDMD, GSDME, GSN, GSTM1, GSTM2, GSTM3, GSTM4, GSTM5, GSTO2, GSTP1, GSTT1, GSTT2, GSTT2B, GSTZ1, GTF2H1, GTF2H2, GTF3A, GUCA1B, GUF1, GXYLT2, GYPE, H1-2, H2AX, H3-3A, H3C6, H4C3, HADHB, HAGH, HAPLN1, HAPLN3, HAUS3, HAUS4, HBQ1, HBS1L, HBZ, HCRTR2, HEATR1, HEATR3, HEMK2, HES6, HESX1, HEXB, HFE, HFM1, HIBCH, HIC2, HIF1A, HIGD1A, HIP1R, HIVEP1, HLA-A, HLA-B, HLA-C, HLA-DOA, HLA-DOB, HLA-DPB1, HLA-DQA2, HLA-DQB1, HLA-DQB2, HLA-DRB1, HLA-DRB5, HLTF, HMBS, HMGCLL1, HNRNPA1L2, HPR, HPS1, HPS5, HPX, HR, HRAS, HSD17B12, HSD17B13, HSD17B6, HSP90AA1, HSPA12B, HTATIP2, HTR1D, HYAL1, HYAL3, IARS1, ICAM3, IER3, IFFO1, IFI27L2, IFIT1, IFIT5, IFITM2, IFITM3, IFNLR1, IFRD1, IFT122, IFT27, IFT38, IFT80, IGFBP4, IGFBP7, IGFBPL1, IGHMBP2, IGSF5, IKBIP, IKZF1, IL10RB, IL12A, IL18R1, IL20RA, IL33R, IL4R, INCA1, INKA1, INO80, INPP1, INPP4B, INPP5A, INPP5B, INPP5E, INSC, INSM1, INTS1, INTS10, IPO8, IQCB1, IQCN, IQGAP1, IRAK4, ITGA3, ITGAE, ITGB3BP, ITGB4, ITGB5, ITIH4, ITPA, IVD, JADE1, JAKMIP3, JARID2, JPH3, KANSL1, KAT6B, KAT8, KATNBL1, KAZALD1, KCNE3, KCNE4, KCNJ16, KCNK3, KCNK7, KCNMA1, KCNMB3, KCNN3, KCNN4, KCTD10, KCTD11, KCTD21, KCTD4, KCTD9, KDELR2, KHDC1, KHDC1L, KHDC3L, KHK, KHNYN, KIAA0040, KIAA0319, KIAA1614, KIAA1755, KIF17, KIF25, KIF5C, KIF9, KLC3, KLF3, KLHDC4, KLHL1, KLHL36, KLK10, KLRC1, KLRC2, KLRG1, KMT5B, KNOP1, KNSTRN, KNTC1, KPNA6, KPRP, KRABD1, KRI1, KRT23, KRT81, KRTAP5-10, KRTAP5-8, KRTAP5-9, KYAT3, L3HYPDH, LACTB2, LAMA1, LAMC2, LAMTOR3, LARS1, LARS2, LASP1NB, LATS1, LAYN, LBR, LCA5L, LCAT, LCE5A, LCMT2, LCN12, LCN15, LCN9, LCNL1, LCOR, LDAH, LDB1, LDHC, LDLRAP1, LEKR1, LEMD2, LEPROT, LFNG, LGALS3, LGI3, LGMN, LHPP, LIAT1, LIFR, LIG3, LIMD1, LINGO1, LIPT1, LIX1L, LLGL1, LMAN2L, LMF1, LNP1, LNPK, LONP1, LPAR1, LPIN1, LRP1B, LRP4, LRPAP1, LRPPRC, LRR1, LRRC1, LRRC14B, LRRC17, LRRC23, LRRC27, LRRC37A, LRRC37A2, LRRC37A3, LRRC39, LRRC41, LRRC56, LRRC61, LRRCC1, LSG1, LSMEM1, LSR, LTAP1, LTB4R, LTBR, LTF, LUM, LURAP1L, LXN, LY6G5B, LY6G5C, LY6K, LY75, LYPD5, LYRM2, LYRM9, LYSMD4, MAEL, MAFF, MALRD1, MAN1B1, MAN2C1, MAP1B, MAP3K10, MAP3K9, MAP6D1, MAPDA, MAPK12, MAPK8IP2, MARCHF2, MARCHF4, MARCHF8, MASTL, MATN4, MAU2, MBOAT2, MC1R, MCCC1, MCF2L, MCFD2, MCIDAS, MCM6, MCM8, MCMBP, MCOLN2, MCOLN3, MCUR1, MDH1B, MED16, MED21, MEGF10, MET, METTL15, METTL18, METTL27, METTL2B, MFAP2, MFF, MFGE8, MFN1, MFSD6, MGAM, MGAT3, MGMT, MGRN1, MGST1, MIA3, MICA, MICB, MICU1, MIEF2, MIOS, MIPEP, MKRN3, MLST8, MMAA, MMRN1, MNDA, MOB4, MOCOS, MON1B, MORN1, MPC2, MPI, MPPE1, MRC1, MRE11, MREG, MRI1, MRM1, MRM2, MRNIP, MROH6, MROH7, MRPL10, MRPL19, MRPL20, MRPL21, MRPL28, MRPL34, MRPL36, MRPL39, MRPL58, MRPS10, MRS2, MRTFA, MSH4, MSH5, MSL1, MSX1, MTAP, MTARC1, MTBP, MTFR1L, MTG1, MTHFS, MTHFSD, MTRF1L, MTRR, MTUS1, MUC20, MUC4, MUL1, MVB12B, MXD3, MXRA7, MXRA8, MYADML2, MYH11, MYLK2, MYLK4, MYNN, MYO18A, MYOM2, MYRFL, MZT2A, MZT2B, NAA25, NAALAD2, NAB2, NADSYN1, NAGA, NAPG, NAPRT, NARF, NARS2, NAXE, NBL1, NBPF1, NBPF3, NCK1, NCKIPSD, NCMAP, NCOA1, NCOA7, NCR3, NDE1, NDST3, NDUFA10, NDUFAF1, NDUFAF4, NDUFAF6, NDUFAF7, NDUFB3, NDUFC1, NDUFS1, NDUFS5, NDUFV3, NECTIN3, NEFM, NEGR1, NEIL2, NEK1, NELFCD, NET1, NFAM1, NGF, NIPSNAP1, NIPSNAP3A, NIT2, NKAIN1, NKAIN4, NKX6-3, NLRP2, NME1, NME1-NME2, NMNAT1, NMNAT3, NMRAL1, NMRK1, NODAL, NOL12, NOL6, NOMO3, NOP56, NOS2, NOS3, NOTCH1, NOTCH4, NPEPL1, NPHP3, NPHP4, NPIPA1, NPIPA5, NPIPB7, NPM3, NPPA, NPRL3, NPY2R, NQO2, NR4A3, NRIP2, NRN1, NSA2, NSUN2, NSUN6, NT5C3B, NTAQ1, NTM, NTPCR, NUAK1, NUDCD3, NUDT13, NUDT14, NUDT18, NUDT2, NUDT5, NUDT7, NUP107, NUP155, NUP35, NUP42, NUP50, NUP54, NUP85, NUPR2, NUSAP1, NUTM2A, NUTM2B, NUTM2E, OAF, OAS1, OAS2, OAS3, OCA2, OCEL1, ODAD1, ODAPH, ODF1, OGFR, OLFML2A, OMA1, OPN1SW, OPN4, OR2L13, OR2L2, OR2T8, OR51E2, OR7D2, ORMDL1, OSCP1, OSGEP, OTUB1, OTUD3, OTUD7A, OXA1L, OXGR1, OXTR, P2RX6, P2RY12, P2RY13, P4HTM, PAAF1, PABPC1L, PACC1, PACRG, PACRGL, PAK4, PAK6, PANX2, PAPOLA, PAX8, PAXX, PBLD, PBRM1, PCARE, PCBP2, PCCB, PCDH8, PCDHA10, PCDHA13, PCDHA7, PCDHB15, PCDHB8, PCED1B, PCM1, PCOLCE, PCOLCE2, PDCL, PDE1A, PDHB, PDXDC1, PDXP, PDZD8, PEAK1, PEPD, PES1, PEX5, PEX6, PEX7, PGAP1, PGAP6, PGBDF, PGD, PGGHG, PGM2, PGPEP1, PGPEP1L, PHACTR4, PHC1, PHLDA3, PHLDB2, PHLDB3, PHLPP2, PHOSPHO2, PI16, PICK1, PIERCE1, PIF1, PIGH, PIGN, PIGQ, PIGW, PIGX, PIGZ, PIK3C3, PILRA, PILRB, PIN1, PINLYP, PITRM1, PIWIL2, PKP1, PLA2G4B, PLA2G4C, PLA2G4E, PLCD4, PLCG2, PLD6, PLEC, PLEK2, PLEKHF2, PLEKHH2, PLGRKT, PLIN3, PLK3, PLK4, PLPP1, PLXNA4, PM20D1, PMP22, PMS2, PNKP, PNLDC1, PNMA8A, PNP, PNPLA2, PNPLA7, PNRC2, POC1A, POFUT3, POGLUT1, POLA2, POLDIP2, POLI, POLR1A, POLR1B, POLR1D, POLR1H, POLR2E, POLR2J2, POLR2M, POLR3H, POMGNT2, POMZP3, PON2, POP5, POPDC1, POPDC3, POU5F1, PP2D1, PPA2, PPCDC, PPFIBP2, PPIE, PPIL3, PPL, PPM1F, PPM1M, PPM1N, PPP1CB, PPP1R12B, PPP1R21, PPP1R35, PPP1R3D, PPP1R9A, PPP2R1B, PPP4R4, PPWD1, PRAM1, PRC1, PRKCA, PRKCI, PRKD2, PRKG1, PRLR, PRMT1, PRMT6, PRMT7, PROCA1, PRORP, PROSER2, PRPF38B, PRPF4, PRPH2, PRPSAP1, PRPSAP2, PRR15L, PRR5, PRR5L, PRRX1, PRSS36, PRSS50, PRUNE1, PSD3, PSMA3, PSMA4, PSMC3, PSMC5, PSMD13, PSMD14, PSMD4, PSMF1, PSMG1, PSMG4, PSORS1C1, PSPH, PTDSS2, PTGR1, PTGR2, PTK6, PTN, PTPN13, PTPN14, PTPN20, PTPN9, PTPRCAP, PVRIG, PWP2, PYCR3, PYGB, PYROXD1, PYROXD2, QPRT, QRICH2, QRSL1, RAB11FIP3, RAB27A, RAB33B, RAB43, RAB5A, RAB6C, RABGAP1, RABL2A, RAC3, RAD17, RAD21, RAD52, RAD9A, RADIL, RAE1, RAET1G, RAI14, RALB, RAPGEF1, RAPGEF3, RAPGEF6, RAPGEFL1, RARRES1, RASA1, RASA4, RASD1, RASGRP3, RBAK, RBBP6, RBBP8, RBL2, RBM23, RBM6, RBM8A, RBP1, RBP4, RCBTB1, RCC1L, RCCD1, RCVRN, RDH13, RDH5, RESP18, RETSAT, REV3L, RFFL, RFT1, RFWD3, RGPD8, RGR, RGS2, RGS8, RHBDL3, RHCE, RHD, RHOD, RHPN2, RIC8A, RING1, RINL, RMDN1, RMI2, RNASE2, RNASEH2B, RNASEH2C, RNF123, RNF141, RNF149, RNF185, RNF24, RNF39, RNF8, RNH1, ROGDI, ROPN1B, ROR1, RP9, RPA2, RPAP1, RPE65, RPH3AL, RPIA, RPL12, RPL15, RPL28, RPL36AL, RPL9, RPRD1B, RPS10, RPS14, RPS18, RPS20, RPS23, RPS26, RPS27L, RPS28, RPS6KB1, RPS9, RPUSD3, RRM1, RRP12, RRP15, RRP7A, RSAD1, RSAD2, RSL1D1, RSPH1, RUNX2, RUSF1, RUVBL2, RWDD2B, RWDD3, S100A13, S100A2, S100A6, S1PR3, SAA4, SAAL1, SACS, SAMD9L, SAMM50, SANBR, SAP30, SARDH, SAXO2, SCAMP1, SCAMP5, SCG3, SCGB1D2, SCGB3A1, SCN3A, SCN5A, SCRG1, SCRN2, SCUBE1, SCYL1, SCYL3, SDCCAG8, SDE2, SDHA, SDHAF1, SDHAF2, SDHD, SEC14L6, SEC22A, SEC22C, SEC23B, SEC24D, SEC31B, SELENOF, SELENOT, SEMA3C, SEMA3F, SEMA4D, SENP6, SENP8, SEPTIN10, SEPTIN12, SERF1A, SERF1B, SERPINC1, SERPINF2, SERPINH1, SETD4, SETD9, SETDB2, SF3B5, SFI1, SFN, SFRP1, SFTPD, SFXN3, SFXN4, SGCA, SGCZ, SGSH, SGTB, SH3BGR, SH3BP1, SH3BP5L, SH3RF1, SH3TC1, SHARPIN, SHC2, SHD, SHISA3, SHISA4, SHPK, SIGIRR, SIGLEC11, SIGLEC16, SIL1, SIPA1L2, SIRAL2, SIRPB1, SIRT3, SIRT6, SIVA1, SKIC2, SKIC3, SKIL, SLBP, SLC13A3, SLC13A4, SLC18A2, SLC1A7, SLC22A3, SLC22A31, SLC22A5, SLC23A1, SLC25A24, SLC25A26, SLC25A27, SLC25A34, SLC25A39, SLC25A41, SLC25A51, SLC26A1, SLC27A1, SLC27A2, SLC27A5, SLC27A6, SLC28A2, SLC2A14, SLC2A8, SLC2A9, SLC30A9, SLC35F2, SLC36A1, SLC39A4, SLC44A3, SLC46A3, SLC47A1, SLC4A11, SLC51A, SLC52A2, SLC5A12, SLC5A4, SLC68A1, SLC7A7, SLC7A8, SLC7A9, SLC9A3, SLC9A9, SLC9C2, SLF1, SLFN5, SLFNL1, SMC2, SMDT1, SMG7, SMIM12, SMIM19, SMIM22, SMIM26, SMIM30, SMIM45, SMIM8, SMTNL1, SMU1, SMYD4, SNAP29, SNAP47, SNAPC5, SNAPIN, SND1, SNORC, SNRNP25, SNRNP27, SNRNP35, SNRPC, SNTG2, SNU13, SNX15, SNX16, SNX17, SNX18, SNX19, SNX31, SNX32, SOHLH2, SOX15, SOX9, SPAG1, SPARCL1, SPATA1, SPATA20, SPATA3, SPATA6L, SPATA7, SPATC1, SPATC1L, SPC24, SPDYE6, SPECC1, SPEF2, SPG21, SPINK9, SPIRE2, SPNS3, SPPL3, SPRR2A, SPRYD7, SPSB2, SPTBN4, SPTBN5, SQOR, SRA1, SRPRB, SRR, SRSF10, SSC5D, ST6GALNAC2, ST6GALNAC5, ST7L, STAG3, STAP2, STARD10, STAT4, STEAP1B, STEAP2, STK31, STK4, STKLD1, STMN4, STMP1, STON1, STPG3, STRC, STX6, STYXL1, SUGCT, SULT1A2, SULT1A4, SULT1C2, SULT1C4, SULT2B1, SULT4A1, SUMF1, SUOX, SUPT3H, SUPT4H1, SURF1, SUSD1, SUSD5, SV2B, SVBP, SVOPL, SYCE1L, SYCE3, SYNC, SYNGR4, SYNJ1, SYNM, SYNRG, SYPL2, SYT3, SYTL1, TADA2A, TAF13, TAF15, TAF1C, TAMM41, TAP2, TAPBPL, TAPT1, TAS2R14, TAS2R19, TAS2R31, TAS2R4, TBC1D10A, TBC1D2, TBC1D26, TBC1D7, TBC1D9B, TBCD, TBCE, TBCEL, TBX1, TBX18, TCAF1, TCEA1, TCF19, TCFL5, TCP10L, TCP11L1, TDRD12, TDRD6, TDRD9, TDRKH, TECTB, TEFM, TEKT3, TELO2, TEN1, TERT, TEX14, TEX29, TEX9, TFAM, TFAP4, TFPI2, THAP5, THBS3, THBS4, THEM4, THEM6, THNSL2, THOC3, THOC7, THSD7B, THUMPD3, THY1, TIAM1, TIGD5, TIMM10, TIMM13, TIMM22, TIMM44, TIPIN, TIPRL, TKT, TLCD1, TLCD3A, TLR1, TM4SF1, TMA7, TMBIM6, TMC4, TMC8, TMCO6, TMEFF2, TMEM116, TMEM128, TMEM129, TMEM135, TMEM145, TMEM150B, TMEM167A, TMEM170B, TMEM171, TMEM176A, TMEM176B, TMEM178A, TMEM181, TMEM183A, TMEM184B, TMEM200B, TMEM215, TMEM217, TMEM220, TMEM223, TMEM230, TMEM242, TMEM245, TMEM260, TMEM50B, TMEM72, TMEM80, TMEM81, TMEM86B, TMEM8B, TMEM97, TMEM98, TMPPE, TMPRSS5, TMTC4, TMX2, TNFAIP2, TNFAIP6, TNFRSF10C, TNFRSF11A, TNIP2, TNKS, TNNI3K, TNPO3, TNS2, TOGARAM2, TOMM40, TOMM7, TONSL, TOP3A, TOR1B, TOX, TPGS2, TPSD1, TPST2, TRAF1, TRAF4, TRAM1, TRAP1, TRAPPC4, TRAPPC6A, TREX1, TRIB3, TRIM24, TRIM29, TRIM4, TRIM58, TRIM65, TRIM69, TRIM73, TRIP12, TRIP4, TRIT1, TRMO, TRMT10B, TRMT11, TRMT44, TRMT61B, TRMU, TRPC6, TRPM1, TRPM2, TRPT1, TRPV3, TRPV6, TSFM, TSGA10, TSHR, TSLP, TSPAN11, TSPAN14, TSPAN15, TSPAN19, TSPAN9, TSTD1, TTC12, TTC16, TTC23, TTC27, TTC3, TTC32, TTC4, TTF2, TTLL5, TTR, TUBB3, TUBG2, TUBGCP4, TUFM, TULP1, TULP3, TVP23B, TWSG1, TXN2, TXNDC15, TXNDC9, TXNL4B, TXNRD1, TXNRD2, TYSND1, TYW1, TYW3, TYW5, UBAP1, UBE2E2, UBE2G2, UBE3D, UBIAD1, UBXN2B, UCHL3, UCK1, UFSP1, UFSP2, UGGT1, ULK4, UMAD1, UNC93B1, UPB1, UPF3A, UPK1A, UPK3A, UPK3B, UPK3BL1, UPP2, UQCC2, UQCC5, UQCC6, UROD, UROS, USP14, USP25, USP33, USP36, USP40, USP53, UTP18, UTP4, UTS2B, UVSSA, VAMP2, VAPB, VARS2, VAT1L, VDAC2, VGLL4, VHL, VILL, VIPR2, VKORC1L1, VPREB3, VPS11, VPS13C, VPS28, VPS33A, VPS33B, VPS37D, VPS8, VPS9D1, VSIG2, VSIG8, VSNL1, VSTM1, VSTM2L, VSTM4, VSTM5, VSX1, VTI1B, VWDE, WARS2, WASHC2C, WBP1L, WDHD1, WDR11, WDR12, WDR18, WDR3, WDR41, WDR43, WDR45B, WDR6, WDR73, WDR75, WDR86, WDR97, WDSUB1, WFDC3, WFIKKN1, WIPF1, WNT3, WNT5B, WSB2, WWOX, WWP2, XKR9, XRCC2, XRN2, XRRA1, XXYLT1, YBEY, YEATS4, YIPF5, YIPF7, ZBED11, ZBTB38, ZBTB46, ZC2HC1C, ZCRB1, ZCWPW1, ZDBF2, ZDHHC11, ZDHHC16, ZDHHC21, ZDHHC6, ZFP1, ZFP14, ZFYVE28, ZIC5, ZIK1, ZKSCAN5, ZMAT3, ZMIZ2, ZMYND19, ZNF100, ZNF117, ZNF121, ZNF124, ZNF138, ZNF140, ZNF143, ZNF160, ZNF174, ZNF177, ZNF181, ZNF19, ZNF195, ZNF202, ZNF208, ZNF211, ZNF248, ZNF254, ZNF257, ZNF266, ZNF268, ZNF273, ZNF30, ZNF304, ZNF317, ZNF318, ZNF319, ZNF320, ZNF33B, ZNF34, ZNF343, ZNF347, ZNF391, ZNF404, ZNF415, ZNF417, ZNF418, ZNF419, ZNF425, ZNF443, ZNF462, ZNF467, ZNF470, ZNF488, ZNF493, ZNF496, ZNF500, ZNF513, ZNF514, ZNF519, ZNF527, ZNF528, ZNF529, ZNF534, ZNF544, ZNF559, ZNF563, ZNF565, ZNF574, ZNF577, ZNF580, ZNF584, ZNF586, ZNF589, ZNF600, ZNF623, ZNF646, ZNF649, ZNF655, ZNF66, ZNF667, ZNF670, ZNF682, ZNF696, ZNF707, ZNF717, ZNF718, ZNF721, ZNF726, ZNF732, ZNF737, ZNF749, ZNF783, ZNF814, ZNF839, ZNF84, ZNF85, ZNF880, ZNF93, ZNG1A, ZNG1B, ZNG1E, ZNHIT3, ZP3, ZSCAN18, ZSCAN23, ZSCAN31, ZSWIM7, ZXDC
Column: 41386_2021_1023_MOESM7_ESM.xlsx-Table_S7j-Table_S7j_S-PrediXcan_results_Putamen
Caption: found that 194 genes were significant in one or more brain tissue annotations (Table **S7a**)  STable7

Genes (147): AFF3, AKR1B1, ALDH16A1, AMIGO1, AMT, AP3B2, ARL17A, ARL17B, ARMC1, ATP23, BTN3A2, C1QTNF4, CACNG3, CBLL1, CCDC32, CEP192, CEP250, CHST10, CISH, CUL9, CWF19L1, CYP2D6, CYSTM1, DCC, DDX27, DDX42, DESI1, DHODH, DHRS11, DISP2, EIF3C, EME2, EPS8, ERAP2, EXOC4, FAM180B, FIGN, FMNL1, FOXO6, GATB, GLYCTK, GMPPB, GNL3, GOSR1, GPC5, GPX1, GSTM4, H1-2, INKA1, IP6K1, ITIH4, KIFC2, KLC1, LAT, LONRF2, LPXN, LRGUK, LRRTM1, MADD, MGAT3, MRM1, MRTFA, MST1, MST1R, MTCH2, MYO15A, NAGA, NAT8, NDUFB5, NDUFS3, NEGR1, NFAM1, NMNAT2, NPIPB6, NPIPB7, NPIPB9, NR1H3, NSF, NUPR1, ORC1, P4HTM, PCBP4, PCDHA1, PCDHA10, PCDHA2, PCDHA4, PLEKHM1, POC1A, POLR1H, POU3F2, PPM1M, PRSS16, PSMC3, PUS10, RBL2, RBM6, RFT1, RHEBL1, RNF123, RPS26, SEMA3F, SENP6, SFMBT1, SGF29, SH2B1, SLC26A6, SLC33A2, SLC39A13, SMIM45, SNAPIN, SND1, SPCS1, SPPL2C, SULT1A1, SULT1A2, SUOX, SYNGR1, SYPL2, TAB1, TEX14, TFB1M, TFIP11, TIMP4, TKT, TMCO6, TMEM245, TOM1L2, TONSL, TOP3A, TRAIP, TRIM26, TRIOBP, TUFM, TUT4, TXNL4B, UTP4, WBP11, WBP2NL, WNT3, ZMAT2, ZMIZ2, ZMYND10, ZNF184, ZNF23, ZNF584, ZNF709, ZSCAN9
Column: 41386_2021_1023_MOESM7_ESM.xlsx-Table_S6k-Table_S7k_S-PrediXcan_results_Consolidated_Bonferroni_P-value_Corrected_S-Predixcan_Gene_List
Caption: found that 194 genes were significant in one or more brain tissue annotations (Table **S7a**)  STable7

Genes (449): ABCB1, ABCB6, ABCC1, ABCC2, ABCC3, ABCC8, ABCG1, ABL2, ACHE, ACVR1, ACVR1B, ADAM10, ADAM12, ADAM9, ADHFE1, ADORA1, ADRA2C, ADRB2, AHR, AKR1A1, AKR1C1, ALDH1A1, ALDH1A2, ALDH2, ALDH5A1, ALK, ALOX5, ANKK1, AOC3, AOX1, ARSA, AXL, BCL2, BRSK2, CA1, CA13, CA2, CA3, CA4, CA9, CACNA1B, CACNA1C, CACNA1D, CACNA1G, CACNA1H, CACNA1I, CACNA1S, CACNA2D1, CACNA2D2, CAMK1D, CAMK2A, CAMK2G, CAMKK2, CCNB2, CCNE1, CD14, CD40, CD5, CD52, CD74, CD79B, CDH2, CDH3, CDK19, CDK2, CDK4, CDK9, CDKL2, CFD, CHEK1, CHRM4, CHRM5, CHRNA1, CHRNA3, CHRNA4, CHRNB2, CHRNE, CHST1, CHST10, CHST11, CHST4, CHUK, CLCA4, CLCN2, CNR2, COMT, CPS1, CRHR1, CRIPTO, CSF1, CSK, CSNK1A1, CSNK1E, CSNK2A1, CYP17A1, CYP19A1, CYP1B1, CYP20A1, CYP26A1, CYP27A1, CYP27B1, CYP2D6, CYP3A5, CYP3A7, CYP46A1, CYP4Z1, DAGLA, DAGLB, DAPK2, DCLK1, DDC, DHODH, DHRS13, DLL4, DNMT3A, DPEP1, DPP4, DPYD, DRD1, DRD2, DYRK1A, DYRK1B, EBPL, EGFR, EGLN2, EGLN3, EIF2AK4, EIF4E, ENG, EPCAM, EPHA3, EPHA4, EPHA5, EPHA7, EPHA8, EPHB1, EPHB2, EPHB3, ERBB3, ERBB4, ESR2, ESRRA, F2, F2R, F7, FAAH, FCGR1A, FGFR1, FGFR3, FGFR4, FKBP1B, FLT4, FOLH1, GABBR1, GABRA1, GABRA2, GABRA4, GABRA6, GABRB1, GABRB2, GABRB3, GABRG2, GABRG3, GAK, GANAB, GHR, GHRL, GIPR, GNRHR, GPD2, GPR35, GPX1, GPX7, GRIA1, GRIA2, GRIA4, GRIK2, GRIK4, GRIK5, GRIN1, GRIN2A, GRIN2B, GRIN3A, GRK2, GRK4, GRM1, GRM2, GRM3, GRM8, GSS, GSTK1, GSTM2, GSTM4, H1-0, H1-1, H1-2, H1-5, HBEGF, HCK, HDAC3, HDAC7, HDAC9, HIPK3, HNMT, HPD, HRH1, HSD17B1, HSD17B11, HSP90AB1, HTR1B, HTR1D, HTR1E, HTR2A, HTR3A, HTR3B, HTR3E, HTR4, HTR5A, HTR6, HTR7, ICAM1, IFNAR2, IGF1, IGF1R, IL11RA, IL12RB1, IL1B, IMPA1, IMPDH1, IMPDH2, INSR, ITGA2, ITGA2B, ITGAV, ITGB2, ITGB3, ITGB6, ITGB7, ITK, JAK1, KCNJ11, KCNK3, KCNQ3, KCNQ5, KIF11, KIT, L3MBTL1, LAMA2, LAMA5, LAMB2, LAMC2, LAP3, LCK, LIMK2, LINGO1, LMNA, LRRK2, LTBR, LTK, MAP2K1, MAP2K2, MAP2K7, MAP3K12, MAP3K19, MAP3K2, MAP3K3, MAP3K4, MAP3K5, MAP3K7, MAP4K1, MAP4K3, MAPK11, MAPK13, MAPK14, MAPT, MARK3, MARK4, MAST1, MC1R, MET, MGST1, MGST2, MKNK2, MMP16, MPL, MPO, MST1R, MTTP, MYLK, MYT1, NCAM1, NCSTN, NISCH, NOTCH1, NPC1, NPC1L1, NPR1, NQO1, NR3C1, NR3C2, NRP1, NTRK3, NUAK2, OPRD1, OPRK1, OPRL1, OPRM1, P4HTM, PAH, PAK4, PARP1, PDE11A, PDE3A, PDE4A, PDE4B, PDE4C, PDE4D, PDE7A, PDE8A, PDF, PDGFRA, PDGFRB, PDPK1, PGA5, PHKG2, PIK3CB, PIK3CG, PIM1, PIP4K2B, PIP5K1A, PLA2G7, PLK1, PMEL, PNMT, POLD1, POLE, PON2, PPARD, PPARG, PPIA, PPIB, PPID, PPP3CA, PRCP, PRKAA1, PRKCA, PRKCB, PRKCD, PRKCQ, PRKD1, PRKG2, PRLR, PSCA, PSEN1, PSEN2, PSENEN, PTAFR, PTGDR2, PTGER3, PTK2, PTPN7, RAF1, RAMP1, RET, ROCK1, ROCK2, RORC, RPS6KA1, RPS6KA2, RPS6KA5, RPS6KB1, RTN4, RXRG, RYR3, S1PR3, S1PR5, SCN1A, SCN2A, SCN3A, SCN8A, SCN9A, SERPINC1, SF3B3, SHBG, SIK3, SLC12A1, SLC22A15, SLC22A6, SLC22A7, SLC22A8, SLC27A1, SLC5A6, SLC6A4, SLC6A9, SLC9A3, SLCO1B1, SLCO2A1, SLCO3A1, SLCO5A1, SMO, SOD1, SRC, SRPK2, SSTR2, SSTR4, STK11, STK17A, STK25, STK3, STK35, STK4, SULF1, SULT1A1, SULT1A2, SULT4A1, SV2A, TAOK1, TAOK3, TBXAS1, TDP1, TGFA, TGFB1, TGFBR1, THRB, TIE1, TLK2, TLR9, TNFRSF10B, TNIK, TNK2, TNKS2, TNNI3K, TOP1, TOP1MT, TOP2B, TP53, TRPV1, TSHR, TUBB4B, TYRO3, UGCG, UGT1A5, ULK3, UTS2R, VAMP2, VEGFA, VEGFB, VRK2, WEE2
Column: 41386_2021_1023_MOESM16_ESM.xlsx-Table_S16-Unnamed_4
Caption: results, and S-TissueXcan (Using GTExv7) output. Full gene-set analysis results are presented in Table **S16**  STable16

Genes (6): CA1, CA13, CACNA2D2, CACNG3, CLCN2, DHODH
Column: 41386_2021_Article_1023.nxml--Gene_ID
Caption: current indications with various types of physical or psychiatric conditions are listed in Table **2**  Prioritized genes for nootropic re-purposingCA1CA13CACNA2D2CACNG3CLCN2DHODH

Genes (841): ABITRAM, ACADS, ACER3, ACOT4, ACOT8, ACP2, ACTR1A, ACTR2, ACTR8, ADAM11, ADCY3, AFF3, AGAP4, AGPAT1, AGPAT2, AHI1, AK9, AKTIP, ALMS1, ALOX5, AMDHD2, AMPD2, AMT, ANAPC4, ANKRD44, ANKRD45, ANKRD54, ANXA11, AP1G1, AP2S1, AP3B2, AP4E1, APOBEC3G, ARF5, ARFGAP2, ARFGEF2, ARHGAP15, ARHGAP27, ARHGEF15, ARL16, ARL17A, ARL17B, ARSA, AS3MT, ASCC1, ASGR1, ASPNAT, ATAT1, ATF6B, ATG10, ATL3, ATP23, ATP5MC1, ATP6V1G2, ATPAF2, ATXN1, B3GALT4, B3GAT1, BAG5, BAG6, BBC3, BBS9, BCAP29, BLMH, BMPR2, BNIP3, BRWD1, BTBD1, BTN2A1, BTN2A2, BTN3A1, BTN3A2, BTN3A3, C15orf40, C16orf95, C1QTNF4, C3orf18, C3orf62, C4A, C6orf47, CA13, CA3, CAB39L, CACNA1H, CACNA1I, CACNB3, CALN1, CALU, CAMK2N1, CAPG, CAPN5, CARMIL1, CAST, CC2D1B, CCDC136, CCDC137, CCDC171, CCDC24, CCDC32, CCDC66, CCDC88B, CCHCR1, CCND2, CCSER1, CCT7, CD46, CD59, CDC14B, CDC25A, CDC42, CDK13, CDK2AP1, CDK5RAP3, CELF1, CELSR2, CEP192, CEP57, CGREF1, CHADL, CHMP2A, CHORDC1, CHP1, CHPF, CHST10, CHST3, CLCN2, CLEC18A, CLEC18C, CLIC5, CNOT8, COA8, COG5, COL11A1, COL19A1, COQ10A, COQ5, CORO1C, CORO6, COX6A1, CPD, CPE, CPEB1, CPNE1, CPNE3, CPT1C, CR1, CRAT, CREB3L4, CRHR1, CRLF3, CSDC2, CSE1L, CSF2RB, CSNK1D, CSNK2B, CSTPP1, CTPS1, CUEDC2, CUL9, CUTA, CWF19L1, CYB561, CYB561D1, CYC1, CYP26B1, CYP2D6, CYRIA, CYSTM1, DALRD3, DARS2, DAXX, DBN1, DCAF13, DCAKD, DCC, DCDC2, DDAH2, DDR1, DDX27, DDX41, DDX42, DECR2, DEMA1, DENND4A, DENR, DEPDC1B, DESI1, DGKQ, DHFR2, DHX38, DISP2, DMXL2, DNAAF10, DNAAF19, DNAH1, DNAH11, DNAJC18, DNAJC27, DNMBP, DNPH1, DONSON, DPYSL5, DRC2, EBPL, EEF1AKMT1, EEF1AKMT3, EFCAB13, EFCAB5, EFL1, EIF2B5, EIF3C, EIF3CL, EIF4E3, ELOVL1, ELOVL7, ELP1, ENPP4, EP300, EPHA10, EPHA5, EPHB1, ERAP1, ERAP2, ERBB3, ERCC2, ERCC8, ERGIC3, EXOC4, EXOSC6, EXT1, FADS1, FAM187A, FAM193A, FAM216A, FAM221A, FAM228A, FAM228B, FAM53A, FAM76B, FANCG, FASTKD5, FBXL17, FBXL4, FBXL5, FBXO3, FBXO41, FBXW4, FCSK, FEM1C, FGD4, FHIP1A, FKBP11, FKBP9, FLOT1, FMNL3, FNBP4, FOXO3, FRRS1L, FSCN1, FTCDNL1, FTSJ3, FZD9, GABPB1, GALNT3, GARIN1A, GAS2, GATAD2A, GATAD2B, GATB, GATC, GBF1, GCAT, GCC1, GCDH, GDA, GDPD1, GET1, GID4, GIN1, GJC1, GLCCI1, GLT8D1, GLYCTK, GLYR1, GMPPB, GNAI2, GNL1, GNL3, GOSR1, GPAA1, GPC5, GPD2, GPN1, GPR26, GPX1, GSTM1, GSTM2, GSTM3, GSTM4, GSTM5, H1-0, H1-1, H1-3, H2AJ, H2AZ2, H2BC4, H4C11, H4C3, H4C8, HBP1, HEMK1, HILPDA, HIVEP3, HLA-A, HLA-B, HLA-C, HLA-DOA, HLA-DPA1, HLA-DQB1, HLA-DRA, HLA-DRB1, HLA-DRB5, HLA-F, HMGN4, HOMER2, HPR, HSD17B13, HSPA1L, HYAL3, HYI, ID4, IFT172, IFT57, IFT88, IK, IL34, INA, IP6K2, IPO9, IQCN, IRAK1BP1, IRF3, IRF5, IST1, ITGA8, ITIH4, ITPA, IVD, JAK1, JAM2, JCAD, KANSL1, KBTBD2, KCNIP2, KCNJ3, KIF15, KIF27, KIF3B, KIFBP, KIFC2, KLC1, KLF16, KLHDC3, KLHL29, KMT5A, KNSTRN, KNTC1, KY, L3MBTL2, LACTB2, LARP7, LAT, LIMD2, LMF1, LMOD1, LNPEP, LRGUK, LRP4, LRPPRC, LRRC14, LRRC37A, LRRC37A2, LRRC4, LRRC7, LRRCC1, LY6G5B, LYNX1, MACROD2, MADD, MAGI2, MAN1B1, MAN2A1, MAPK8IP1, MAPT, MARK3, MARS2, MCEE, MCHR1, MCUR1, MDC1, MED29, MED8, MEI1, METTL14, METTL2B, MGAT3, MICA, MICU1, MIEF1, MKX, MMP24OS, MMS22L, MOG, MON1A, MPHOSPH9, MPP7, MRPL10, MRPL39, MRPS14, MRTFA, MSANTD4, MST1, MTFR1, MTMR2, MTMR4, MTRFR, MUL1, MYT1, MZF1, NAA38, NAA80, NAALAD2, NAGA, NAV1, NCK1, NCKIPSD, NDUFA2, NDUFA6, NDUFAF1, NDUFAF2, NEK4, NEU1, NFAT5, NFATC2IP, NFATC3, NISCH, NKIRAS1, NLK, NLRC4, NMNAT2, NMT1, NOA1, NOB1, NOL4L, NOLC1, NOTCH4, NPDC1, NPHP3, NPIPB11, NPM3, NR1D2, NR1H3, NRBF2, NREP, NRSN1, NSF, NSRP1, NT5C2, NT5C3A, NT5DC2, NUDT12, NUDT9, NUPR1, NYAP2, OGA, OGFOD2, OSBPL11, OSBPL7, OSMR, P4HTM, PACSIN3, PAIP2B, PAK4, PAWR, PBRM1, PCCB, PCDHA10, PCDHA12, PCDHA13, PCDHA2, PCDHA3, PCDHA6, PCDHA7, PCDHA8, PCDHB14, PCDHB2, PCDHB3, PCDHB5, PCDHGA8, PCGF3, PCK2, PCNX4, PDCL3, PDE4C, PDE7A, PEF1, PEX6, PFDN1, PGAP6, PGBD1, PGPEP1, PHETA2, PHF24, PHIP, PHLPP2, PICK1, PINK1, PINLYP, PITPNC1, PKD2L1, PLA2G15, PLA2G4B, PLCB3, PLCL2, PLEKHM1, PLTP, PMS2, PNMA8B, PNPO, POLR1C, POLR1H, POLR2F, POLR3H, POU6F2, PPA2, PPIB, PPIP5K2, PPM1E, PPM1G, PPM1M, PPP1R11, PPP1R14B, PPP1R16A, PPP1R18, PPP2R2D, PPP2R3A, PPP3R1, PPTC7, PPWD1, PRADC1, PREPL, PRKAR2A, PRKCD, PRKCE, PRKD1, PRMT7, PRR3, PRXL2A, PSMC3, PSMC5, PSME2, PSME4, PSMG1, PSRC1, PTK7, PTPA, PTPMT1, PTPN13, PTPRF, PURG, PUS10, QNG1, QTMAN, RAB11FIP5, RAB3B, RAB5B, RABGAP1L, RAD51AP2, RAD51C, RAF1, RANBP9, RAP1GAP2, RASSF8, RAVER2, RBFOX1, RBL2, RBM39, RBM6, RBMS1, RCBTB1, RECQL4, REEP3, RETSAT, REXO1, RFT1, RGS11, RHEBL1, RHOA, RICTOR, RMDN1, RMDN3, RMI1, RNF123, RNF182, RNF216, RNF220, RNF4, RNF5, RP9, RPAP1, RPGRIP1L, RPL8, RPP21, RPS18, RPS23, RPS26, RPS6KB1, RPUSD2, RTL6, RTN1, S100A13, SAPCD2, SARM1, SAXO2, SBK1, SCG3, SCRN2, SDHAF1, SEC14L2, SEH1L, SEMA3F, SENP2, SEPTIN10, SERHL2, SF3B1, SFMBT1, SGF29, SGK3, SGTB, SH3BGR, SHARPIN, SHC2, SKA2, SKIC2, SLC17A6, SLC22A23, SLC25A16, SLC30A6, SLC33A1, SLC35F6, SLC38A3, SLC38A6, SLC39A8, SLC4A10, SLC4A1AP, SLC4A8, SLC5A6, SLC68A1, SLC9C2, SMARCD2, SMDT1, SMIM45, SMYD5, SND1, SNU13, SNX11, SNX17, SNX21, SOWAHC, SPCS1, SPEG, SPPL3, SPR, SQOR, SREBF2, SRPK2, SSBP4, SSH2, ST6GAL2, STAMBP, STAU1, STIMATE, STIMATE-MUSTN1, STK32C, STK4, STMP1, STOX1, SULT1A1, SULT1A2, SULT1A4, SUOX, SUPT4H1, SVIP, SYNGR1, SYPL2, TAL1, TAPBP, TCF19, TDRD6, TDRD9, TESK2, TET1, TEX14, TEX15, TFB1M, TGOLN2, THRB, THSD7A, THSD7B, TIAM2, TIE1, TIMM10, TIPE3, TKT, TMBIM6, TMED4, TMEM161B, TMEM17, TMEM245, TMEM63C, TMOD2, TNKS2, TNR, TOGARAM2, TOM1L2, TOP3A, TP53I3, TPM3, TPRKB, TRAF4, TRAIP, TREX1, TRIM13, TRIM26, TRIM27, TRIM37, TRIM38, TRIM39, TRIOBP, TRIP4, TRMT61A, TSFM, TSHZ3, TSKU, TSNARE1, TSNAXIP1, TSPAN14, TSPAN31, TTC21B, TTLL6, TTLL7, TUBA1C, TUFM, TUG1, TULP4, TUT4, TXNL4B, TYW5, UBA7, UBE2D2, UBE2Z, UBOX5, UBXN2A, UGP2, UHRF2, UNC119, UNC50, UNC5D, USP4, USP8, VAMP2, VAMP4, VARS2, VPS33A, VPS54, VRK2, VSTM2A, VSX1, VWA5B2, VWDE, WASHC2C, WBP2NL, WDCP, WDR17, WDR46, WDR6, WDR97, WNT10B, WNT3, WRN, XKR6, XKR9, XPNPEP3, XPO4, XRCC3, YAE1, ZBTB22, ZBTB35, ZDHHC5, ZFAND4, ZFP2, ZFP82, ZFTRAF1, ZFYVE1, ZFYVE19, ZGRF1, ZKSCAN3, ZKSCAN8, ZMAT2, ZNF132, ZNF165, ZNF197, ZNF23, ZNF251, ZNF260, ZNF322, ZNF335, ZNF34, ZNF354B, ZNF391, ZNF445, ZNF446, ZNF500, ZNF501, ZNF502, ZNF529, ZNF584, ZNF638, ZNF7, ZNF709, ZNF777, ZNF800, ZNF839, ZNF852, ZNFX1, ZSCAN16, ZSCAN23, ZSCAN26, ZSCAN31, ZSCAN9, ZSWIM1
Column: 41386_2021_1023_MOESM11_ESM.xlsx-Table_S11-Unnamed_7
Caption: mapping of PsychENCODE prefrontal cortex with GCA SNPs identified 592 genes with eQTL (Table **S11**)  STable11

Paper: PMC8357785 (part 6 of 7)
